Gene lists read by software from the paper's tables and supplementary files (Rummagene). Names were converted to human gene symbols, whatever the organism studied; row order is not kept.

Genes (567): A2M ABAT ABCB11 ABCB4 ABCC2 ABCC3 ABCC5 ABCD3 ABCG1 ABCG2 ABCG5 ABCG8 ABTB2 ACAA1 ACAA2 ACACA ACAD10 ACAD11 ACADL ACADM ACADSB ACADVL ACAT1 ACAT2 ACO1 ACO2 ACOT1 ACOT12 ACOT2 ACOT4 ACOT7 ACOT8 ACOX1 ACOX2 ACOX3 ACP3 ACSF2 ACSL1 ACSL3 ACSL4 ACSL5 ACSL6 ACSM1 ACSM5 ACTA1 ACTB ADCY10 ADH4 ADH7 ADTRP AHSG AK4 AKR1C1 AKR1D1 AKTIP ALAS1 ALB ALDH1A1 ALDH1L1 ALDH3A2 ALDH9A1 ALDOA ALPK2 ALPL ANGPTL4 ANKRD1 ANXA7 AOC2 APCS APEH APLF APOA1 APOA2 APOA4 APOA5 APOB APOC3 APOC4 APOE APP AQP3 AQP9 AR ARG1 ARL4A ASNS ASS1 ATF3 ATF4 ATG3 ATP1A1 ATP5F1A B4GALT5 BAAT BAD BAX BCL2 BHMT BIRC5 BMP7 BUB1 C1R C1S C2 C3 C4B C6 C8B C8G C9 CALR CALU CASP3 CASP9 CAT CBR1 CCL2 CCNA2 CCNB1 CCNB2 CCND1 CCND3 CCNE1 CCNG1 CCNG2 CCT3 CD36 CD59 CDC20 CDC34 CDH1 CDK1 CDKN1A CDKN2A CEBPG CES1 CES2 CES3 CFB CFH CFI CFTR CHAC1 CHKB CHRNA2 CIDEA CIDEC CLEC4F CNDP2 COL5A1 COL6A3 COLQ COMT CPS1 CPT1A CPT1B CPT2 CRAT CREB3L3 CROT CRYAA CRYBA2 CSRP3 CTBP2 CTNNB1 CTSC CTSD CXCL1 CXCL10 CXCL12 CXCL8 CXXC5 CYB5R3 CYCS CYP11A1 CYP17A1 CYP19A1 CYP1A1 CYP1A2 CYP27A1 CYP2A6 CYP2B6 CYP2C18 CYP2C19 CYP2E1 CYP39A1 CYP3A4 CYP4A11 CYP4A22 CYP4B1 CYP51A1 CYP7A1 DAP DBI DDC DDIT3 DECR1 DECR2 DGAT1 DGAT2 DGKH DHCR7 DHFR DHRS4 DNAH6 DNAJA1 DNAJA2 DNAJB1 DNAJB9 EBI3 ECH1 ECI1 ECI2 EEF1G EGR1 EHHADH EIF2B3 EIF3H ELOVL6 ENO2 ENO3 EPHX1 EPHX2 ERN1 ERP29 ESR1 ESR2 ETFDH EXTL1 F10 F11 F2 F7 FABP1 FABP2 FABP3 FABP4 FABP5 FABP6 FADS1 FAM162A FASN FBP1 FBP2 FBXO21 FBXO30 FDFT1 FDPS FGA FGB FGG FMO1 FOS FOSB FSCN1 FUS G0S2 G3BP1 G6PC1 GAPDH GARS1 GATM GCH1 GCK GCKR GCLC GDE1 GFPT1 GJA1 GK GLG1 GPAM GPD2 GPT GPX2 GPX3 GRN GSTA1 GSTA2 GSTA5 GSTM1 GSTM3 GSTM4 GSTP1 GSTT2 GYS2 HACL1 HADH HADHA HADHB HBA1 HBA2 HDC HDLBP HGF HHEX HIGD1A HKDC1 HLA-DRB5 HMGCL HMGCR HMGCS1 HMGCS2 HMOX1 HNF4A HNMT HNRNPAB HPRT1 HSD11B1 HSD11B2 HSD17B2 HSD17B4 HSD17B7 HSD3B1 HSDL2 HSP90AA1 HSP90AB1 HSPA1B HSPA5 HSPA6 HSPA8 HSPA9 HSPB1 HSPD1 HSPE1 HSPH1 ID1 ID3 IDI1 IER3 IFRD1 IGF1 IGFBP1 IGFBP2 IGLL1 IL1B IL20RA IL6 INHBE JUN JUNB KHK KLF15 KLHL31 KLKB1 KRT18 KRT19 KYNU LCAT LDLR LEPR LIPC LIPG LOX LPL LSS LTBP1 MAFF MAP1LC3A MAP1LC3B MAPK1 MAPK3 MAT2A MBL2 MCM2 ME1 MFN1 MGLL MGST2 MGST3 MIOX MMD MMP2 MMP9 MOGAT1 MRPL38 MSMO1 MT-CO2 MT-CO3 MT-CYB MT-ND1 MT-ND2 MTTP MVK MX1 MYC MYH7 MYO5B NAXE NCAPD2 NCEH1 NEURL3 NFE2L2 NFIL3 NFKB1 NIBAN1 NOS3 NPM1 NQO1 NR0B2 NR1D2 NR1H3 NR1H4 NR1I2 NR1I3 NR5A1 NSDHL OCLN ODC1 OSGIN1 OTC P4HA1 P4HA2 PANK1 PAX8 PCK1 PCK2 PCNA PCTP PDIA6 PDK4 PEX11A PEX19 PHGDH PIK3C2G PIK3C3 PITPNB PKLR PLIN2 PLPP3 PLTP PMVK PNP POLR3H PON1 POR PPA2 PPARA PPARD PPARG PPARGC1A PPIF PPIL3 PPP1R15A PRDX6 PRKAB1 PSAT1 PSMA1 PSMA4 PSMA5 PSMA6 PSMA7 PSMB3 PSMB4 PSMB5 PSMB8 PSMC1 PSMC2 PSMC4 PSMC5 PSMD13 PSMD4 PTEN PTER PTGS2 PXMP4 RAB6A RABAC1 RAG1 RAG2 RARRES1 RBL2 RELA RGS8 RHOB RPL18 RPS10 RPS5 RRM2 SAA1 SCARB1 SCD SCD5 SDC2 SDHA SERPINA1 SERPIND1 SERPINE1 SERPINE2 SGK1 SH3BGRL2 SHBG SHMT1 SLC10A1 SLC10A2 SLC13A1 SLC22A5 SLC25A20 SLC25A30 SLC25A34 SLC25A47 SLC27A1 SLC27A2 SLC27A4 SLC27A5 SLC2A1 SLC2A12 SLC38A2 SLC38A4 SLC3A2 SLC40A1 SLC6A6 SLC7A11 SLCO4A1 SOAT1 SOCS2 SOD1 SOD2 SPP2 SPX SQLE SQSTM1 SRD5A1 SRD5A2 SREBF1 SREBF2 SRL ST3GAL5 STAR STAT4 STAT6 SULT1A1 SULT1B1 TARS1 TBP TET3 TF TFRC THOP1 THRSP TLR3 TMEM14C TNF TNFSF10 TNIP1 TOP2A TP53 TPM2 TRAF2 TRIB3 TRIM63 TSKU TXNIP UBE2B UCP2 UGT1A1 UGT2A3 UGT2B10 USP10 VILL VLDLR VNN1 VWA8 XBP1 YARS1 ZGRF1 ZNF850
Column: 12967_2025_6517_MOESM1_ESM.xlsx-S1-Table_S1_The_855_targets_for_PFOA_and_PFOS_were_collected_from_the_CTD_and_SwissTargetPrediction_databases

Genes (411): AASS ABCA1 ABCB11 ABCC2 ABCG1 ABCG2 ABCG5 ABCG8 ACAA1 ACAA2 ACACA ACACB ACADL ACADM ACADS ACADVL ACAT1 ACAT2 ACOT1 ACOT2 ACOX1 ACSL1 ACSL3 ACSL4 ACSL5 ACSS2 ADGRG1 ADH1A ADH4 AFM ALAD ALAS1 ALCAM ALDH1A1 ALDH3A2 ANGPTL4 ANXA13 APOA1 APOA2 APOA4 AQP8 AQP9 ARG1 ARHGAP44 ARPC1B ASS1 ATP1A1 ATP2B2 ATP5F1E ATP5ME ATP5PO ATXN2L BAAT BAD BAX BCL2 BDNF BLVRB BRMS1 C3 CA2 CARS1 CASP14 CASP3 CASP9 CAT CCL2 CCN2 CCNG2 CD36 CDC37L1 CDH1 CDK1 CDKN1A CDKN1B CEBPD CELA1 CEP135 CES2 CHAC1 CHD9 CHMP3 CLPTM1L CLTRN CLU CNDP2 COL4A2 CPS1 CPT1A CPT1B CPT2 CREB1 CREB3L3 CRIPT CROT CRTAP CRTC3 CRYBA2 CSRP3 CTSK CXCL1 CXCL10 CXCL2 CXCL8 CYP11A1 CYP11B2 CYP17A1 CYP19A1 CYP1A1 CYP27A1 CYP2B6 CYP2C19 CYP2C8 CYP2E1 CYP3A4 CYP4A11 CYP4A22 CYP51A1 CYP7A1 DAO DCN DDR1 DECR1 DECR2 DENND1C DGAT2 DHCR7 DHRS7 DHX58 DIO1 DLC1 DNAJC13 DNMT3A DNMT3B EBP ECH1 ECI1 ECI2 EEA1 EGR1 EHHADH EIF3J ELF3 ELOVL6 ENGASE EPHB4 EPHX1 EPHX2 ESR1 EXOSC1 F11 F13B F2 FABP1 FABP4 FADS2 FAH FASN FDFT1 FDPS FGFR2 FKBP4 FOS G6PC1 GADD45G GAP43 GAS6 GATA4 GBP7 GCK GCLC GDA GGH GJA1 GK GLUL GNMT GOSR2 GPRC5B GPT GPX3 GPX8 GRAMD1C GRIA2 GRIN2B GSTA5 GSTM3 GSTM4 GSTP1 GSTT2 HADH HADHA HADHB HAO2 HAVCR1 HBA2 HDC HGF HHEX HMGCR HMGCS1 HMGCS2 HMOX1 HNF4A HPGD HSD17B3 HSD17B4 HSDL2 HSPA8 HSPB9 HSPG2 HTRA3 HYCC1 IDI1 IFNG IFT20 IGFBP1 IL1R1 IL6 INO80D INSIG1 INSR ITPKA JUN KDR KHDC4 KIF21A KISS1 KLF11 LDLR LMBRD1 LPL LRRC40 LSS LUC7L3 LYPLA1 MALT1 MAPK1 MAPK3 MAPK8 MBL2 MCMDC2 MCRIP2 ME1 MEF2C METTL4 MLXIPL MMP2 MMP9 MPDZ MSMO1 MTTP MYO1B NANOG NCAM1 NCOR2 NDUFA5 NFE2L2 NFKB1 NISCH NOL6 NOS2 NPPB NQO1 NR0B2 NR1H3 NR1H4 NSDHL OCLN OTC PAFAH1B3 PANK1 PARP1 PAX8 PAXBP1 PBLD PCM1 PCNA PCTP PDAP1 PDE8A PDK4 PELO PEX1 PEX11A PEX12 PEX13 PEX14 PEX16 PEX19 PEX3 PHGDH PID1 PIKFYVE PKLR PLIN2 PLIN4 PMVK PNISR PNN POR PPARA PPARG PPARGC1A PPP1R3B PSMA2 PSMB1 PSMB6 PSMD1 PTGIS PTGR1 PXMP4 RAB9A RAG1 RAG2 RARRES1 RBM41 RELA RGCC ROR2 RPL35 RSRC2 RUNX2 S100A8 SAMSN1 SBF1 SC5D SCARB1 SCD SCD5 SCYL2 SEC23B SELENOP SELENOW SERAC1 SERPIND1 SERPINE1 SF3B1 SH3BP4 SKIC3 SLC1A3 SLC1A4 SLC1A5 SLC22A10 SLC22A25 SLC25A20 SLC25A29 SLC27A1 SLC27A2 SLC27A4 SLC2A2 SLC37A2 SLC38A2 SLC38A3 SLC38A4 SLC3A2 SLC6A12 SLC6A6 SLC7A1 SLC7A11 SLC7A5 SMC4 SMCHD1 SMG1 SNAI1 SOAT1 SOD1 SOD2 SOX2 SPP2 SQLE SRD5A1 SREBF1 SREBF2 SRSF11 STAB1 STAR STC1 STRN3 STX19 STXBP3 SULT1E1 TAP1 TBK1 TEK TELO2 TET2 TH THRA THRB THRSP TJP1 TM7SF2 TNF TNFSF10 TNNT2 TP53 TP53INP2 TRAPPC8 UCP2 UCP3 UGT1A1 UGT2B10 UGT2B7 ULK3 XDH XPNPEP2 YARS1 ZFC3H1 ZMAT1 ZRANB2
Column: 12967_2025_6517_MOESM1_ESM.xlsx-S1-Unnamed_1

Genes (781): A2M AASS ABAT ABCA1 ABCB11 ABCB4 ABCC2 ABCC3 ABCC5 ABCD3 ABCG1 ABCG2 ABCG5 ABCG8 ABTB2 ACAA1 ACAA2 ACACA ACACB ACAD10 ACAD11 ACADL ACADM ACADS ACADSB ACADVL ACAT1 ACAT2 ACO1 ACO2 ACOT1 ACOT12 ACOT2 ACOT4 ACOT7 ACOT8 ACOX1 ACOX2 ACOX3 ACP3 ACSF2 ACSL1 ACSL3 ACSL4 ACSL5 ACSL6 ACSM1 ACSM5 ACSS2 ACTA1 ACTB ADCY10 ADGRG1 ADH1A ADH4 ADH7 ADTRP AFM AHSG AK4 AKR1C1 AKR1D1 AKTIP ALAD ALAS1 ALB ALCAM ALDH1A1 ALDH1L1 ALDH3A2 ALDH9A1 ALDOA ALPK2 ALPL ANGPTL4 ANKRD1 ANXA13 ANXA7 AOC2 APCS APEH APLF APOA1 APOA2 APOA4 APOA5 APOB APOC3 APOC4 APOE APP AQP3 AQP8 AQP9 AR ARG1 ARHGAP44 ARL4A ARPC1B ASNS ASS1 ATF3 ATF4 ATG3 ATP1A1 ATP2B2 ATP5F1A ATP5F1E ATP5ME ATP5PO ATXN2L B4GALT5 BAAT BAD BAX BCL2 BDNF BHMT BIRC5 BLVRB BMP7 BRMS1 BUB1 C1R C1S C2 C3 C4B C6 C8B C8G C9 CA2 CALR CALU CARS1 CASP14 CASP3 CASP9 CAT CBR1 CCL2 CCN2 CCNA2 CCNB1 CCNB2 CCND1 CCND3 CCNE1 CCNG1 CCNG2 CCT3 CD36 CD59 CDC20 CDC34 CDC37L1 CDH1 CDK1 CDKN1A CDKN1B CDKN2A CEBPD CEBPG CELA1 CEP135 CES1 CES2 CES3 CFB CFH CFI CFTR CHAC1 CHD9 CHKB CHMP3 CHRNA2 CIDEA CIDEC CLEC4F CLPTM1L CLTRN CLU CNDP2 COL4A2 COL5A1 COL6A3 COLQ COMT CPS1 CPT1A CPT1B CPT2 CRAT CREB1 CREB3L3 CRIPT CROT CRTAP CRTC3 CRYAA CRYBA2 CSRP3 CTBP2 CTNNB1 CTSC CTSD CTSK CXCL1 CXCL10 CXCL12 CXCL2 CXCL8 CXXC5 CYB5R3 CYCS CYP11A1 CYP11B2 CYP17A1 CYP19A1 CYP1A1 CYP1A2 CYP27A1 CYP2A6 CYP2B6 CYP2C18 CYP2C19 CYP2C8 CYP2E1 CYP39A1 CYP3A4 CYP4A11 CYP4A22 CYP4B1 CYP51A1 CYP7A1 DAO DAP DBI DCN DDC DDIT3 DDR1 DECR1 DECR2 DENND1C DGAT1 DGAT2 DGKH DHCR7 DHFR DHRS4 DHRS7 DHX58 DIO1 DLC1 DNAH6 DNAJA1 DNAJA2 DNAJB1 DNAJB9 DNAJC13 DNMT3A DNMT3B EBI3 EBP ECH1 ECI1 ECI2 EEA1 EEF1G EGR1 EHHADH EIF2B3 EIF3H EIF3J ELF3 ELOVL6 ENGASE ENO2 ENO3 EPHB4 EPHX1 EPHX2 ERN1 ERP29 ESR1 ESR2 ETFDH EXOSC1 EXTL1 F10 F11 F13B F2 F7 FABP1 FABP2 FABP3 FABP4 FABP5 FABP6 FADS1 FADS2 FAH FAM162A FASN FBP1 FBP2 FBXO21 FBXO30 FDFT1 FDPS FGA FGB FGFR2 FGG FKBP4 FMO1 FOS FOSB FSCN1 FUS G0S2 G3BP1 G6PC1 GADD45G GAP43 GAPDH GARS1 GAS6 GATA4 GATM GBP7 GCH1 GCK GCKR GCLC GDA GDE1 GFPT1 GGH GJA1 GK GLG1 GLUL GNMT GOSR2 GPAM GPD2 GPRC5B GPT GPX2 GPX3 GPX8 GRAMD1C GRIA2 GRIN2B GRN GSTA1 GSTA2 GSTA5 GSTM1 GSTM3 GSTM4 GSTP1 GSTT2 GYS2 HACL1 HADH HADHA HADHB HAO2 HAVCR1 HBA1 HBA2 HDC HDLBP HGF HHEX HIGD1A HKDC1 HLA-DRB5 HMGCL HMGCR HMGCS1 HMGCS2 HMOX1 HNF4A HNMT HNRNPAB HPGD HPRT1 HSD11B1 HSD11B2 HSD17B2 HSD17B3 HSD17B4 HSD17B7 HSD3B1 HSDL2 HSP90AA1 HSP90AB1 HSPA1B HSPA5 HSPA6 HSPA8 HSPA9 HSPB1 HSPB9 HSPD1 HSPE1 HSPG2 HSPH1 HTRA3 HYCC1 ID1 ID3 IDI1 IER3 IFNG IFRD1 IFT20 IGF1 IGFBP1 IGFBP2 IGLL1 IL1B IL1R1 IL20RA IL6 INHBE INO80D INSIG1 INSR ITPKA JUN JUNB KDR KHDC4 KHK KIF21A KISS1 KLF11 KLF15 KLHL31 KLKB1 KRT18 KRT19 KYNU LCAT LDLR LEPR LIPC LIPG LMBRD1 LOX LPL LRRC40 LSS LTBP1 LUC7L3 LYPLA1 MAFF MALT1 MAP1LC3A MAP1LC3B MAPK1 MAPK3 MAPK8 MAT2A MBL2 MCM2 MCMDC2 MCRIP2 ME1 MEF2C METTL4 MFN1 MGLL MGST2 MGST3 MIOX MLXIPL MMD MMP2 MMP9 MOGAT1 MPDZ MRPL38 MSMO1 MT-CO2 MT-CO3 MT-CYB MT-ND1 MT-ND2 MTTP MVK MX1 MYC MYH7 MYO1B MYO5B NANOG NAXE NCAM1 NCAPD2 NCEH1 NCOR2 NDUFA5 NEURL3 NFE2L2 NFIL3 NFKB1 NIBAN1 NISCH NOL6 NOS2 NOS3 NPM1 NPPB NQO1 NR0B2 NR1D2 NR1H3 NR1H4 NR1I2 NR1I3 NR5A1 NSDHL OCLN ODC1 OSGIN1 OTC P4HA1 P4HA2 PAFAH1B3 PANK1 PARP1 PAX8 PAXBP1 PBLD PCK1 PCK2 PCM1 PCNA PCTP PDAP1 PDE8A PDIA6 PDK4 PELO PEX1 PEX11A PEX12 PEX13 PEX14 PEX16 PEX19 PEX3 PHGDH PID1 PIK3C2G PIK3C3 PIKFYVE PITPNB PKLR PLIN2 PLIN4 PLPP3 PLTP PMVK PNISR PNN PNP POLR3H PON1 POR PPA2 PPARA PPARD PPARG PPARGC1A PPIF PPIL3 PPP1R15A PPP1R3B PRDX6 PRKAB1 PSAT1 PSMA1 PSMA2 PSMA4 PSMA5 PSMA6 PSMA7 PSMB1 PSMB3 PSMB4 PSMB5 PSMB6 PSMB8 PSMC1 PSMC2 PSMC4 PSMC5 PSMD1 PSMD13 PSMD4 PTEN PTER PTGIS PTGR1 PTGS2 PXMP4 RAB6A RAB9A RABAC1 RAG1 RAG2 RARRES1 RBL2 RBM41 RELA RGCC RGS8 RHOB ROR2 RPL18 RPL35 RPS10 RPS5 RRM2 RSRC2 RUNX2 S100A8 SAA1 SAMSN1 SBF1 SC5D SCARB1 SCD SCD5 SCYL2 SDC2 SDHA SEC23B SELENOP SELENOW SERAC1 SERPINA1 SERPIND1 SERPINE1 SERPINE2 SF3B1 SGK1 SH3BGRL2 SH3BP4 SHBG SHMT1 SKIC3 SLC10A1 SLC10A2 SLC13A1 SLC1A3 SLC1A4 SLC1A5 SLC22A10 SLC22A25 SLC22A5 SLC25A20 SLC25A29 SLC25A30 SLC25A34 SLC25A47 SLC27A1 SLC27A2 SLC27A4 SLC27A5 SLC2A1 SLC2A12 SLC2A2 SLC37A2 SLC38A2 SLC38A3 SLC38A4 SLC3A2 SLC40A1 SLC6A12 SLC6A6 SLC7A1 SLC7A11 SLC7A5 SLCO4A1 SMC4 SMCHD1 SMG1 SNAI1 SOAT1 SOCS2 SOD1 SOD2 SOX2 SPP2 SPX SQLE SQSTM1 SRD5A1 SRD5A2 SREBF1 SREBF2 SRL SRSF11 ST3GAL5 STAB1 STAR STAT4 STAT6 STC1 STRN3 STX19 STXBP3 SULT1A1 SULT1B1 SULT1E1 TAP1 TARS1 TBK1 TBP TEK TELO2 TET2 TET3 TF TFRC TH THOP1 THRA THRB THRSP TJP1 TLR3 TM7SF2 TMEM14C TNF TNFSF10 TNIP1 TNNT2 TOP2A TP53 TP53INP2 TPM2 TRAF2 TRAPPC8 TRIB3 TRIM63 TSKU TXNIP UBE2B UCP2 UCP3 UGT1A1 UGT2A3 UGT2B10 UGT2B7 ULK3 USP10 VILL VLDLR VNN1 VWA8 XBP1 XDH XPNPEP2 YARS1 ZFC3H1 ZGRF1 ZMAT1 ZNF850 ZRANB2
Column: 12967_2025_6517_MOESM1_ESM.xlsx-S1-Unnamed_2

Genes (965): A1CF A2M AADAT ABAT ABCA8 ABCA9 ABCC9 ABHD2 ABHD6 ABLIM3 ACAA1 ACAA2 ACACB ACADL ACADM ACADS ACADSB ACAT1 ACKR5 ACOT12 ACOT2 ACOX2 ACSL1 ACSM2A ACSM3 ACSM5 ADAMTS1 ADAMTS13 ADAMTSL2 ADAMTSL3 ADCY1 ADGRA3 ADGRG6 ADGRG7 ADH1A ADH1B ADH1C ADH4 ADH6 ADI1 ADK ADM ADRA1A ADRA1B ADRA2B ADRB2 AFM AGL AGMAT AGTR1 AGXT AGXT2 AK3 AKAP19 AKR1D1 AKR7A3 ALAS1 ALB ALDH1B1 ALDH2 ALDH4A1 ALDH6A1 ALDH8A1 ALDOB ALPL AMBP AMDHD1 AMN AMOTL2 ANG ANGPTL1 ANGPTL3 ANGPTL6 ANKS4B ANO1 ANTXR2 ANXA10 AOC1 AOX1 APCS APLP1 APOA1 APOA5 APOC3 APOF APOH APOL1 APOL6 AQP3 AQP7 AR ARAP2 ARG1 ARHGAP10 ARHGAP15 ARHGEF26 ARID3C ARL5B ART4 ASCL1 ASPA ASPDH ASPG ASS1 ATAD2 ATAD3C ATF3 ATF5 ATOH8 ATP11C AVPI1 AVPR1A AXL AZGP1 BACH2 BBOX1 BCHE BCKDHB BCO2 BDH2 BGN BHLHE40 BHMT BKGD BLNK BMP10 BMP5 BMPER C11orf96 C1QB C1QC C1QTNF1 C1R C1RL C1S C1orf162 C20orf204 C21orf91 C2CD4B C3 C3orf85 C5AR1 C6 C7 C8A C8B C9 CA13 CA2 CAD CAMK2B CARMIL3 CAT CBFA2T3 CBR4 CBS CCBE1 CCDC196 CCDC25 CCDC3 CCDC71L CCL2 CCL23 CCL3 CCL4 CCL4L2 CCN1 CCR1 CCT6B CD14 CD163 CD180 CD1D CD244 CD274 CD300A CD300C CD300E CD302 CD4 CD5L CD69 CD81 CDA CDC37L1 CDH19 CDHR2 CDNF CES3 CES5A CETP CFHR3 CFI CFL2 CFTR CHRNE CHST4 CHST7 CIMAP1C CISH CITED2 CLEC12A CLEC1B CLEC4E CLEC4M CLEC7A CLRN3 CLTRN CMBL CMPK2 CMTM6 CNDP1 CNGA1 CNTN3 COBLL1 COLEC10 COLEC11 COX6A2 CP CPB2 CPEB3 CPED1 CPN2 CPS1 CPT2 CRHBP CRIPTO CRISPLD2 CRP CRYBG1 CSF1R CSPG4 CSRNP1 CTBS CTF1 CTNNA3 CX3CR1 CXCL12 CXCL14 CXCL2 CYP1A2 CYP26A1 CYP2A6 CYP2B6 CYP2C18 CYP2C19 CYP2C8 CYP2C9 CYP2E1 CYP2J2 CYP39A1 CYP3A4 CYP3A43 CYP4A11 CYP4A22 CYP4F2 CYP4V2 CYP8B1 DAO DBH DBT DCDC2 DCN DCUN1D3 DCXR DEPDC7 DGAT2 DHODH DHRS1 DHTKD1 DIRAS3 DLC1 DMD DMGDH DMRTA1 DNAJC12 DNAJC25 DNASE1L3 DPF3 DPT DPYD DPYS DSE DTX1 DUSP1 DUSP10 DUSP2 DUSP5 DUSP6 ECHS1 ECM1 EDNRB EFHD1 EFNB3 EGR1 EGR2 EGR3 EHD3 EHHADH EIF4E3 ENO3 ENPEP EPB41L3 EPB41L4B EPHA2 EPHX2 ERLIN1 ERRFI1 ESR1 ETFBKMT ETFDH ETFRF1 ETS2 EVA1A EXPH5 EYA2 F11 F2 F8 F9 FABP1 FAH FAHD2A FAM110C FAM13A FAM149A FAM151A FAM163B FAM167B FAM180A FAM229B FAXDC2 FBP1 FCGR2B FCGR3A FCN1 FCN2 FCN3 FCRL6 FERMT1 FERMT2 FETUB FEZ1 FGA FGB FGG FGL1 FGL2 FHL1 FHL2 FILIP1L FITM1 FLRT3 FMO2 FMO3 FNDC4 FNIP2 FOLH1 FOS FOSB FOSL1 FOXF1 FOXO1 FPR1 FREM2 FRMD4B FRMD6 FTCD FXN FXYD1 FXYD6 FYB2 FYN G0S2 GABARAPL1 GABRP GADD45A GADD45B GADD45G GAREM1 GAS1 GASK1A GATA3 GATM GBA3 GBP1 GBP7 GC GCDH GCGR GCH1 GCKR GDF2 GGT5 GHR GIPC2 GJB2 GJC3 GLOD5 GLS2 GLT1D1 GLUD1 GLYAT GLYATL1 GNA14 GNAO1 GNE GNMT GNPNAT1 GOT1 GOT2 GPAT3 GPD1 GPHN GPM6A GPR180 GPR65 GRAMD1C GREM2 GRHPR GSPT2 GSTA2 GSTM5 GSTZ1 GYS2 HAAO HABP2 HAMP HAND2 HAO1 HAO2 HBA1 HBA2 HBB HERC5 HERC6 HES1 HEY2 HGF HGFAC HHIP HIBCH HIVEP1 HK3 HMGA1 HMGCL HMGCS2 HMGN5 HMOX1 HOGA1 HP HPGD HPS5 HPX HRG HS3ST3B1 HSD11B1 HSD17B13 HSD17B6 ID1 ID2 IDNK IDO2 IER2 IFI44L IFIT1 IGF1 IGFALS IGFBP1 IGFBP3 IGFBP4 IL13RA2 IL18R1 IL1B IL1RAP IL1RN IL27 IL2RB IL33 IL33R IL6ST INHBA INHBC INMT IRF8 ITGA9 ITGAD ITIH1 ITLN1 IVD IYD JCHAIN JDP2 JUN JUNB KANK4 KBTBD11 KCND3 KCNK17 KCNN2 KDM6B KDM8 KHK KIAA0040 KLF10 KLF11 KLF4 KLF6 KLF9 KLHL15 KLHL2 KLKB1 KLRF1 KMO KRT6B LARP1B LCAT LDHD LDLR LEAP2 LECT2 LHX2 LIFR LILRA5 LILRB1 LILRB5 LIPC LIPG LONRF1 LPA LPIN2 LRAT LRCOL1 LRG1 LRRC19 LRRK2 LTK LURAP1L LY6E LYPD2 LYVE1 MAFF MAN1A1 MAN1C1 MAP2K1 MAP2K3 MARCO MASP1 MAT1A MBL2 MBNL2 MCC MCL1 MEP1B MFAP3L MFAP4 MFSD2A MIDEAS MLIP MLYCD MMAA MMRN1 MMUT MOGAT2 MPC1 MPDZ MPEG1 MPPED1 MRC1 MRO MS4A6A MS4A7 MSRA MST1 MT-ATP6 MT-ATP8 MT-CO1 MT-CYB MT-ND1 MT-ND2 MT-ND3 MT-ND4 MT-ND4L MT-ND5 MT-ND6 MT1A MT1B MT1E MT1F MT1G MT1H MT1M MT1X MT2A MTHFD1 MTHFD2L MTMR9 MTTP MXRA5 MYC MYCT1 MYD88 MYO1B MYOM2 N4BP2L1 NAAA NADK2 NAMPT NAP1L5 NAT1 NAT2 NCOA7 NCOR1 NDRG2 NFAM1 NFIL3 NGFR NIPAL1 NKX3-1 NNMT NOAZFP NOCT NPBWR1 NPY1R NR0B2 NR1I2 NR3C2 NR4A1 NR4A2 NR4A3 NRBF2 NRG1 NSUN6 NTF3 NTN4 NUGGC OAS2 OASL OGDHL OIT3 OLFML3 ORM1 ORM2 OTC OXT P2RX3 P2RY13 P3H2 PAIP2B PALM2AKAP2 PAMR1 PANK1 PBLD PCK1 PCK2 PDCD1LG2 PDE2A PDE6G PDE7B PDGFRA PDK4 PDLIM5 PELI2 PEMT PEX11G PGLYRP2 PGM1 PHGDH PHLDA1 PHLDB2 PHYH PHYHD1 PIGV PIK3C2G PIM1 PINK1 PIPOX PLA2G5 PLAAT3 PLAC8 PLEK2 PLG PLGLB1 PLIN1 PLIN2 PLK3 PLPBP PLPP3 PLSCR4 PNPLA7 PNRC1 PODN PON1 PON3 PPARGC1A PPM1K PPP1R1A PPP1R1C PPP1R3B PRAM1 PRELP PRG4 PRKAG2 PRKAR2B PRKCB PRODH2 PROS1 PROZ PRR18 PSAT1 PTGER2 PTGIR PTGIS PTGS2 PTH1R PTPN3 PTPRB PVALB PXDC1 PZP QDPR RAB20 RAMP3 RANBP3L RAPH1 RASD1 RASGEF1B RBP4 RBP5 RCAN1 RCL1 RDH16 RDH5 RET RETREG1 RGN RGS18 RHOB RHOBTB1 RHOV RIDA RIPK4 RIPOR3 RMDN2 RNASE4 RND1 RND3 RNF125 RNF152 RNF180 RSAD2 RSPO3 RTL5 RUNDC3B S100A12 S100A8 SAA1 SAA2 SAA4 SAMD5 SAMSN1 SARDH SATB1 SC5D SCARA5 SCGB3A1 SCIMP SCP2 SDC4 SEC24B SELE SELP SEMA6D SERPINA1 SERPINA10 SERPINA11 SERPINA3 SERPINA4 SERPINB8 SERPINB9 SERPINE1 SERPINF2 SERPING1 SERTAD1 SERTM2 SFRP1 SFRP5 SGCA SGK1 SGMS2 SHBG SHCBP1 SHMT1 SHPK SIGLEC1 SIGLEC14 SIGLEC7 SIGLEC9 SIK1 SKAP1 SLAIN1 SLC10A1 SLC13A5 SLC16A10 SLC16A2 SLC16A4 SLC16A5 SLC19A3 SLC1A1 SLC22A1 SLC22A10 SLC25A20 SLC25A25 SLC25A47 SLC27A2 SLC27A5 SLC28A1 SLC2A2 SLC2A9 SLC31A1 SLC35D1 SLC38A2 SLC38A4 SLC39A14 SLC39A5 SLC41A2 SLC46A3 SLC4A4 SLC5A1 SLC6A12 SLC6A13 SLC7A2 SLC7A8 SLC9A9 SLC9B2 SLCO1B1 SLCO1B3 SLCO2B1 SLCO4C1 SLITRK3 SMAD6 SMIM14 SMIM24 SMPD3 SOCS2 SOCS3 SOCS6 SORD SORL1 SOWAHC SOX5 SOX6 SPART SPATA18 SPATA6L SPP2 SPRR1A SPRY2 SPRYD4 SPSB1 SPTBN2 SRD5A1 SRD5A2 SRGN SRPX SSC5D ST3GAL6 STAB1 STAB2 STEAP3 STEAP4 STX11 SUCLG2 SUCNR1 SULT1A1 SULT1E1 SULT2A1 SVEP1 SYDE2 SYNE1 SYNPO2 SYT9 SYTL5 TACSTD2 TAGAP TANGO6 TAPT1 TAT TBX15 TBXA2R TBXAS1 TCIM TDO2 TEC TEK TENT5A TENT5C TERB2 TF TFF2 TFPI2 TFR2 TGFBR3 THBD THBS1 THRSP TIAM1 TIMD4 TKFC TLCD4 TLR3 TLR4 TM6SF2 TMEM154 TMEM220 TMEM25 TMEM45A TMEM47 TMEM82 TMIGD3 TMPRSS2 TNFSF11 TNXB TP53I3 TPPP2 TREH TRIB1 TRPM8 TRPV4 TSC22D2 TSLP TSPAN7 TTC36 TTC39B TTC7B TTPA TTR TUBA1B TUBE1 UBALD1 UGP2 UGT1A1 UGT2B10 UGT2B7 UROC1 USH2A USP38 VIPR1 VMO1 VNN1 VSIG4 WDR72 WEE1 WNT11 XDH ZBTB21 ZC2HC1C ZCCHC24 ZEB2 ZFP1 ZFP36 ZFP36L1 ZG16 ZMYND12 ZNF605
Column: 12967_2025_6517_MOESM1_ESM.xlsx-S2-Table_S2_The_965_targets_highly_relevant_to_HCC_were_identified_via_data_from_the_TCGA-HCC_cohort

Genes (164): A2M ABAT ACAA1 ACAA2 ACACB ACADL ACADM ACADS ACADSB ACAT1 ACOT12 ACOT2 ACOX2 ACSL1 ACSM5 ADH1A ADH4 AFM AKR1D1 ALAS1 ALB ALPL APCS APOA1 APOA5 APOC3 AQP3 AR ARG1 ASS1 ATF3 BHMT C1R C1S C3 C6 C8B C9 CA2 CAT CCL2 CDC37L1 CFI CFTR CPS1 CPT2 CXCL12 CXCL2 CYP1A2 CYP2A6 CYP2B6 CYP2C18 CYP2C19 CYP2C8 CYP2E1 CYP39A1 CYP3A4 CYP4A11 CYP4A22 DAO DCN DGAT2 DLC1 EGR1 EHHADH ENO3 EPHX2 ESR1 ETFDH F11 F2 FABP1 FAH FBP1 FGA FGB FGG FOS FOSB G0S2 GADD45G GATM GBP7 GCH1 GCKR GNMT GSTA2 GYS2 HAO2 HBA1 HBA2 HGF HMGCL HMGCS2 HMOX1 HPGD HSD11B1 ID1 IGF1 IGFBP1 IL1B JUN JUNB KHK KLKB1 LCAT LDLR LIPC LIPG MAFF MBL2 MTTP MYC NFIL3 NR0B2 NR1I2 OTC PANK1 PCK1 PCK2 PDK4 PHGDH PIK3C2G PLIN2 PLPP3 PON1 PPARGC1A PPP1R3B PSAT1 PTGIS PTGS2 RHOB S100A8 SAA1 SC5D SERPINA1 SERPINE1 SGK1 SHBG SHMT1 SLC10A1 SLC25A20 SLC25A47 SLC27A2 SLC27A5 SLC2A2 SLC38A2 SLC6A12 SOCS2 SPP2 SRD5A1 SRD5A2 STAB1 SULT1A1 SULT1E1 TEK TF THRSP TLR3 UGT1A1 UGT2B10 UGT2B7 VNN1 XDH
Column: 12967_2025_6517_MOESM1_ESM.xlsx-S3-Unnamed_7; 12967_2025_6517_MOESM1_ESM.xlsx-S3-Unnamed_15

Paper: PMC12049027
